Gene lists read by software from the paper's tables and supplementary files (Rummagene). Names were converted to human gene symbols, whatever the organism studied; row order is not kept.

Genes (47): GAS1, FAHD1, TMEM171, DAPK3, DERL3, SLC6A8, FGF20, GATA2, FOXO1, TACO1, AADACL2, AJAP1, KCTD13, SNX21, PAK4, IGLL5, UBAP2, MYBBP1A, PATL2, CTU2, NSD2, CLDN12, TMEM220, MEI1, RNF19A, FBRSL1, KLC3, SERPINB7, MED26, CD8B, URGCP, RBM19, RABL3, NCOA5, TFCP2, DUSP22, MIB2, CTBP1, C1orf167, CD27, KLF13, PPBP, GTSE1, SERINC5, ZNF829, ZNF219, FGFBP3
Column: 41392_2023_1511_MOESM2_ESM.xlsx-E6b_Regulatory_unit_top_genes-Unnamed_1663
Caption: to various clusters using well-established sets of marker genes (Fig. 3c and Supplementary Data **1**)  Supplementary Data 1

Genes (40): PKNOX1, FOXI1, COXFA4L2, IGSF21, GPX8, PCSK4, SERPINI1, MCIDAS, PF4V1, POU5F1B, INSYN2B, ALKAL1, PRRT1, MT3, PRKG1, PBK, SLC39A3, GEM, MMAA, NCCRP1, IRF9, CRYAB, PDGFRB, SAC3D1, ITGA8, CEP152, TMPRSS2, FILIP1L, PGBD2, CRLF1, CALD1, HOXB4, PGF, ZBTB40, TNFRSF11B, ZNF354B, CASQ2, TMPRSS11E, WDR5, GATA1
Column: 41392_2023_1511_MOESM2_ESM.xlsx-E6b_Regulatory_unit_top_genes-Unnamed_1664
Caption: to various clusters using well-established sets of marker genes (Fig. 3c and Supplementary Data **1**)  Supplementary Data 1

Genes (45): SLC34A2, NLRC5, EVA1B, NGRN, CLDN9, EIF3CL, NMNAT1, H1-2, RTL8B, CLDN3, SIAH3, CSRNP1, MSH6, ZSCAN25, DEFB124, RASSF1, ICAM4, ZNF717, FGF11, FGF14, AMY2B, ASCL5, TMEM86A, HSH2D, SAA1, ARX, PNP, TMEM71, SPMIP8, SLC52A3, SAA4, ABCB10, SAA2, NRF1, FASTK, SERPINB10, CHEK2, H1-1, SNCG, HNRNPU, MOBP, AGPAT4, ZMYND19, EPB41L2, PARP6
Column: 41392_2023_1511_MOESM2_ESM.xlsx-E6b_Regulatory_unit_top_genes-Unnamed_1665
Caption: to various clusters using well-established sets of marker genes (Fig. 3c and Supplementary Data **1**)  Supplementary Data 1

Genes (44): TMSB4Y, ZNF28, AADAC, AP1G1, TMPRSS2, MED15, PHKG2, SH2D1B, WEE1, ZNF419, TIPE3, CLDN23, ANKDD1A, GADD45A, CCDC117, SLC13A3, HOMEZ, TMEM182, ITPRID2, HOXB3, CTTNBP2, STYK1, CYP4F11, SIRPG, HP, SREK1IP1, ADGRF5, MAK16, CLDN10, RPP14, MUCL1, PAIP1, AKR1B1, UACA, GPBAR1, CDADC1, USP9Y, GBP4, SNAPC4, PIP5K1A, UBLCP1, KAZALD1, KRT23, RALGPS2
Column: 41392_2023_1511_MOESM2_ESM.xlsx-E6b_Regulatory_unit_top_genes-Unnamed_1666
Caption: to various clusters using well-established sets of marker genes (Fig. 3c and Supplementary Data **1**)  Supplementary Data 1

Genes (43): HHEX, PUS7, ZNF77, CNOT10, CCNO, DSG3, TRIM28, PDGFRA, CLCC1, NNMT, XRCC2, CEP78, SAFB, PHF7, CDK7, TRAF2, TMEM69, MTNAP1, RABL6, SFMBT1, COQ6, MT3, FAM161A, ZNF704, SRSF10, MDN1, MBD3, COL5A2, ZNF768, RAD51D, FAM153A, PINX1, RAD17, SPARC, CBX1, LONP1, H1-10, JAG1, METTL3, KAT2A, ZNF446, CWC25, DOK4
Column: 41392_2023_1511_MOESM2_ESM.xlsx-E6b_Regulatory_unit_top_genes-Unnamed_1667
Caption: to various clusters using well-established sets of marker genes (Fig. 3c and Supplementary Data **1**)  Supplementary Data 1

Genes (38): ZC3H3, NBPF15, SYMPK, ZSCAN31, GOLGA6L9, GOLGA1, COQ3, POLR3G, CHRNB1, MPPED2, ARHGEF25, TRIM39, CPAMD8, FST, COL17A1, FCGBP, EFNB2, CYP39A1, CARD11, NFX1, RORB, S1PR2, TMEM132C, SCMH1, LENG9, ICOS, C1S, ANO8, FPGS, VANGL2, ZNF449, SLC25A28, WNT10A, FFAR4, HFE, NPTXR, RIN1, GRAMD4
Column: 41392_2023_1511_MOESM2_ESM.xlsx-E6b_Regulatory_unit_top_genes-Unnamed_1668
Caption: to various clusters using well-established sets of marker genes (Fig. 3c and Supplementary Data **1**)  Supplementary Data 1

Genes (45): VCAM1, LMO2, ADGRE3, IFI44L, PTPRZ1, GIPC3, ZNF891, FCGR2B, S100A12, CDK20, FADS1, ISG20, MX2, SAMD9, ZBTB40, NOP9, GPAT2, KCNJ1, TTC38, SLC30A4, PTPRT, IFNGR2, SLC30A9, TMEM184C, S100B, EHD4, MSC, ABHD6, BMAL2, ZNF836, CXorf38, CLCN6, ALDOB, ZFP36L2, IFIT1, IFI44, AQP1, SHC1, POLR1E, SLC39A13, ENDOD1, ZNF521, NOVA2, MFSD2B, ZSCAN30
Column: 41392_2023_1511_MOESM2_ESM.xlsx-E6b_Regulatory_unit_top_genes-Unnamed_1669
Caption: to various clusters using well-established sets of marker genes (Fig. 3c and Supplementary Data **1**)  Supplementary Data 1

Genes (35): NRGN, ADAM12, CDC14A, ZNF737, TNFSF4, CLCN5, CALML5, DPP4, C19orf73, IRX5, KLHDC8A, DSCC1, KIF18A, GSPT2, ZFP37, FAM227B, NXN, SERPINI2, MTTP, CDKN2AIP, ZMYM4, XDH, RRP12, PTPN21, CNTNAP3, CFAP47, PF4, RIMKLA, RGS18, SNPH, CFAP418, PCLO, FMN1, ZNF205, ZNF615
Column: 41392_2023_1511_MOESM2_ESM.xlsx-E6b_Regulatory_unit_top_genes-Unnamed_1670
Caption: to various clusters using well-established sets of marker genes (Fig. 3c and Supplementary Data **1**)  Supplementary Data 1

Genes (32): ZFP30, LRRC28, TNFAIP6, GCLC, FOXI1, B3GAT1, FAM149B1, HSPA14, SCD5, TRMT11, CCBE1, SRRT, P2RY14, C1QTNF3, PHF13, AHCTF1, CA14, SLC41A2, PARG, RAPGEF3, HAMP, SPMIP8, SPEN, FRZB, ZNF45, PCDHGB6, STX18, ABL1, LEF1, KLF16, COL4A6, XDH
Column: 41392_2023_1511_MOESM2_ESM.xlsx-E6b_Regulatory_unit_top_genes-Unnamed_1671
Caption: to various clusters using well-established sets of marker genes (Fig. 3c and Supplementary Data **1**)  Supplementary Data 1

Genes (45): TAF6L, CXCL14, TRRAP, DOHH, AASDH, LMNTD1, MTFR2, MTRR, CYP24A1, ZNG1B, PKIB, RGS14, TRPV1, ANXA4, ANGPT1, SYT5, POU2F2, ZNF511, PITPNC1, PRKCZ, TMCC3, H3-5, TNK2, SETDB2, ZBTB42, WBP2NL, TSACC, L3MBTL2, BEST3, SLC29A4, NBL1, C1QTNF7, MT1G, ZNF212, FBXL19, SLC37A2, SYNPO2, MAGI1, SGIP1, CRISP3, MLLT10, JADE3, VCPIP1, EXOC6B, MED26
Column: 41392_2023_1511_MOESM2_ESM.xlsx-E6b_Regulatory_unit_top_genes-Unnamed_1672
Caption: to various clusters using well-established sets of marker genes (Fig. 3c and Supplementary Data **1**)  Supplementary Data 1

Genes (47): HOOK3, GNGT2, SCAI, UBFD1, CD109, LTN1, C1QTNF1, DDX11, PRCD, USP33, CX3CL1, DENND4A, WDR36, DDO, DEPP1, HOXB2, ZNF567, ERCC4, RIC8B, PNLDC1, HDAC11, ARL15, TAL1, LMBR1L, LIX1L, SDC3, THAP8, NBPF11, EXO5, ALKAL1, PTEN, IVL, TAGAP, RBM20, FIRRM, ZFYVE16, SCGB3A2, DCAF16, CUL2, AFF1, GSK3B, PPP1R21, YPEL2, ASB9, GKAP1, ADAMTS6, MMP15
Column: 41392_2023_1511_MOESM2_ESM.xlsx-E6b_Regulatory_unit_top_genes-Unnamed_1673
Caption: to various clusters using well-established sets of marker genes (Fig. 3c and Supplementary Data **1**)  Supplementary Data 1

Genes (40): RASGRP2, PITPNA, TAF10, TGFBRAP1, IL22RA1, ABHD15, PRMT2IP, MMP24OS, CCM2, TPT1, SMAP2, GNB1L, ZNF610, ADPGK, TOMM7, NAB2, NCOR2, ADGRA2, EFHD2, VAC14, ZNF619, UBE2G2, RNPEPL1, DSN1, ZNF543, PGAM5, ZNF595, C5orf22, RFX1, NYAP2, USF2, MAPKAP1, KCTD14, MFSD12, PPP1R14B, FST, BRI3, BTBD6, DUS1L, PREB
Column: 41392_2023_1511_MOESM2_ESM.xlsx-E6b_Regulatory_unit_top_genes-Unnamed_1674
Caption: to various clusters using well-established sets of marker genes (Fig. 3c and Supplementary Data **1**)  Supplementary Data 1

Genes (39): GPAT2, SETD9, MND1, IL10RA, TRIM65, FCHO1, NFYC, NCAPH2, ERCC8, LURAP1, TMEM187, CTU2, BIRC5, GHRL, NUAK2, RMDN1, MAOB, GAPT, CLIP2, CRIPTO, P2RY13, HAUS5, RTN1, RPP25, NKX3-1, PNPLA3, DNA2, GPX2, PSTPIP1, PDE1B, SIPA1L2, TIGD1, CD40LG, FCER1A, HRH2, FASTKD1, VPS72, MXD3, IQGAP3
Column: 41392_2023_1511_MOESM2_ESM.xlsx-E6b_Regulatory_unit_top_genes-Unnamed_1675
Caption: to various clusters using well-established sets of marker genes (Fig. 3c and Supplementary Data **1**)  Supplementary Data 1

Genes (38): NIPAL1, USP21, NUP155, PNMA1, PAQR3, SGK3, ZDBF2, GABBR1, CEP78, TMEM144, CLOCK, STX18, GPRC5A, RFWD3, SLC4A8, AGTPBP1, TCF7, DDIT4L, SH3D19, ISM1, SORBS2, SHROOM1, NEB, SHCBP1, TPX2, TXNRD1, BRCA2, NPAS1, ZKSCAN2, CCDC77, C2orf69, KIAA0319, ANKRD36, IGFBP3, ABLIM2, SLC41A1, MACC1, SAXO6
Column: 41392_2023_1511_MOESM2_ESM.xlsx-E6b_Regulatory_unit_top_genes-Unnamed_1676
Caption: to various clusters using well-established sets of marker genes (Fig. 3c and Supplementary Data **1**)  Supplementary Data 1

Genes (41): HSD17B3, PINX1, GPX2, IL20RB, PLXNA3, SLC1A4, SERPINB13, RFC4, BMF, ALKBH2, UTP20, ATOSB, CA8, ITGA6, MCM9, FCSK, ADAMTS14, PGBD5, SPATA2, METTL6, NOTCH3, MYRFL, CDKAL1, PDGFRB, AGBL3, SERPINB4, UBAC2, SEC24B, ZNF296, PCCB, TMTC3, COXFA4L2, COX4I2, FAM117B, ZNF189, TLL1, ACADSB, MIX23, HIGD1B, ACSM4, PATL2
Column: 41392_2023_1511_MOESM2_ESM.xlsx-E6b_Regulatory_unit_top_genes-Unnamed_1677
Caption: to various clusters using well-established sets of marker genes (Fig. 3c and Supplementary Data **1**)  Supplementary Data 1

Genes (46): RNASEK, ST3GAL2, SLC46A1, B3GALNT1, SLC1A2, RGCC, FMNL3, GPR65, TPCN2, NUDT19, DCT, C3, GAPDHS, RELT, ZNF846, PRR5L, C8orf58, CH25H, CLDN15, ELMO2, UTP25, BAG4, RIN3, AQP9, STK10, AGPAT1, TMEM115, IMPDH1, INHBB, C1orf50, INTS15, ACOT1, FBXO10, FKRP, HPGDS, PCNX1, SVOPL, CSGALNACT2, RERGL, IL22RA1, MITF, NTRK3, ACSL1, MLANA, PRSS21, CBLL1
Column: 41392_2023_1511_MOESM2_ESM.xlsx-E6b_Regulatory_unit_top_genes-Unnamed_1678
Caption: to various clusters using well-established sets of marker genes (Fig. 3c and Supplementary Data **1**)  Supplementary Data 1

Genes (32): ZNF708, IPO11, GPR135, TMEM213, ENGASE, ENAM, ENOX1, SH3BGR, NUPR2, CILP, LAMA3, KIAA0232, B3GAT1, ZNF473, STMN3, DHPS, RTKN2, ZNF567, GPM6B, PPEF1, STRN4, ADGRB2, PIWIL3, FUBP1, HS3ST3B1, ZNF90, CDK11B, ELAC2, MTHFR, CAPN9, ZNF837, BLOC1S5
Column: 41392_2023_1511_MOESM2_ESM.xlsx-E6b_Regulatory_unit_top_genes-Unnamed_1679
Caption: to various clusters using well-established sets of marker genes (Fig. 3c and Supplementary Data **1**)  Supplementary Data 1

Genes (38): HRAS, BEST3, TRIM7, TRIM74, SLC11A2, SFTA2, SOS2, B3GALNT1, ARHGEF26, TRIM47, ZNHIT2, PDILT, PSPH, SFTPA2, LRGUK, SMN1, ALKAL1, UBE3D, RIBC2, FBXL6, RNF180, KRT17, NIF3L1, JAM3, UNC5B, LRRC70, SLC6A4, PIK3C2G, CRYAB, XYLT2, OSBPL6, C16orf54, EIF1AY, SERTAD4, REDIC1, CNTN3, GALNT13, WIF1
Column: 41392_2023_1511_MOESM2_ESM.xlsx-E6b_Regulatory_unit_top_genes-Unnamed_1680
Caption: to various clusters using well-established sets of marker genes (Fig. 3c and Supplementary Data **1**)  Supplementary Data 1

Genes (45): MMP1, DTNBP1, KHDC1L, MAP4K4, ZNF778, LAMB3, CCK, IL6R, RMDN2, HPGDS, CLMB, EMP3, PPP2R2D, ADAT2, NFKBIB, QPRT, RPUSD4, FXYD6, CUL1, AIF1L, TPRA1, ANKRD29, ATP6V0D2, SLC46A1, MIER3, ORC5, NPAS2, MYBPC3, GZMB, ZNF16, DHX58, RNF183, MMP10, TRIM45, ZNF608, CNGA1, SMG9, ZNF639, P2RX4, ARHGAP12, GLYATL2, CDKAL1, LRPAP1, TAL1, MMP23B
Column: 41392_2023_1511_MOESM2_ESM.xlsx-E6b_Regulatory_unit_top_genes-Unnamed_1681
Caption: to various clusters using well-established sets of marker genes (Fig. 3c and Supplementary Data **1**)  Supplementary Data 1

Genes (44): NDP, ENGASE, ZNF441, CYP2B6, TMEM161B, HELQ, SERTAD4, PSTPIP2, PAX7, ZNF35, HMGCS2, HOMER1, CRYZ, EXOC6B, UBAP1L, FREM2, TUBD1, MTR, TNK1, MAK16, CDRT4, HMCES, ERN1, MTRF1, PGAP4, SLC71A1, ELP3, PRSS55, ZNF280B, BCL7A, PHOSPHO2, TLR8, ATP7A, ZNF583, DCAF17, MYO7B, MID2, WASF3, SLC28A3, PUS3, CARF, TIGD2, CELF5, GOLT1B
Column: 41392_2023_1511_MOESM2_ESM.xlsx-E6b_Regulatory_unit_top_genes-Unnamed_1682
Caption: to various clusters using well-established sets of marker genes (Fig. 3c and Supplementary Data **1**)  Supplementary Data 1

Genes (30): PIK3CD, ZNF561, FANCF, NPAS3, ULK2, ADCY9, ANTXR2, HEMK1, IPO13, DYNLT4, OMG, SLCO4A1, NFATC2, MEGF6, PIK3R2, PLA2G3, DHCR7, CHD1L, BTG4, MICAL2, TMEM74B, PFN4, GDA, KCNC4, CFAP161, C1QTNF4, H2AC8, P2RX6, HMGCS1, DDR2
Column: 41392_2023_1511_MOESM2_ESM.xlsx-E6b_Regulatory_unit_top_genes-Unnamed_1683
Caption: to various clusters using well-established sets of marker genes (Fig. 3c and Supplementary Data **1**)  Supplementary Data 1

Genes (46): GATB, ABRAXAS2, SLC36A1, MYO15A, TDP1, FAIM2, CPA4, ACCS, PRIM2, ZNF507, STRIP1, OSR1, MBTPS2, CAPRIN2, MREG, PTAFR, ABL1, SLC15A4, ZNF621, ARL10, TMC1, RABGGTA, TTC38, PPP2R3A, TAF6L, ENTPD3, MYOF, ZNF446, MYO5A, AKR1B10, RIPK4, RINT1, VDAC2, IGFBP6, SNX16, ZCCHC4, PARD6A, SNORC, S100A8, GNPDA2, ZNF324B, CCR6, FIZ1, ZBTB7B, ZNF281, EMC1
Column: 41392_2023_1511_MOESM2_ESM.xlsx-E6b_Regulatory_unit_top_genes-Unnamed_1684
Caption: to various clusters using well-established sets of marker genes (Fig. 3c and Supplementary Data **1**)  Supplementary Data 1

Genes (45): FAM131C, FGF9, FCGBP, DACT2, PIP5K1B, BICRAL, ITM2C, NTF4, WNT4, RAB28, C8orf82, TIMP1, VCAM1, ARHGEF19, CASTOR1, SORBS1, TYRO3, S100A2, STC1, CAMKMT, ETV7, ST6GAL2, ZNF512, PDE1A, ZNF81, SERPINE2, KLRC2, SFN, ALG11, KCTD2, PELP1, ITGB4, PPP1R3E, PRICKLE2, PIK3CA, MLH3, IRAG1, HLA-G, EXOSC7, UNC13B, ZNF85, BTBD2, DPP3, TMEM117, MGAT2
Column: 41392_2023_1511_MOESM2_ESM.xlsx-E6b_Regulatory_unit_top_genes-Unnamed_1685
Caption: to various clusters using well-established sets of marker genes (Fig. 3c and Supplementary Data **1**)  Supplementary Data 1

Genes (42): GPR135, CRYAB, ABHD15, PINX1, ASAH2B, DNAJC27, ACSF2, RPTOR, ADAMTS6, KBTBD4, ADCY2, PSD, MYH10, TMEM47, ZNF345, ARFRP1, DFFB, ARRB1, RASGEF1A, PLXNA2, ATP10D, NOVA2, NIPSNAP1, ITGA10, BORCS5, DHX40, ITGA8, KCNMB1, AP5S1, NUP85, ZNF383, GYG2, MMP19, TIGD5, HSPA12B, NIPA1, PDZD7, HS1BP3, PRCD, STAR, PABPC1L, SBK1
Column: 41392_2023_1511_MOESM2_ESM.xlsx-E6b_Regulatory_unit_top_genes-Unnamed_1686
Caption: to various clusters using well-established sets of marker genes (Fig. 3c and Supplementary Data **1**)  Supplementary Data 1

Genes (35): FKBP1C, LGSN, LMNTD2, RPH3AL, IPO11, ZNF565, TCTN2, GPER1, NICN1, ZFHX2, KLHL21, TRPC6, C14orf132, AMOTL1, KIAA0319, COL15A1, SLC35D1, UBASH3A, DLG4, SCN4B, ABCC1, PEMT, MICU3, SHROOM4, UTY, F2RL3, COL4A2, INTS3, BBS12, NUDT7, ZBTB3, ERF, PTGER4, SHQ1, SLC2A3
Column: 41392_2023_1511_MOESM2_ESM.xlsx-E6b_Regulatory_unit_top_genes-Unnamed_1687
Caption: to various clusters using well-established sets of marker genes (Fig. 3c and Supplementary Data **1**)  Supplementary Data 1

Genes (42): PBX4, ZNF587, NCBP3, PRICKLE2, HOXB3, F8A1, HDGFL3, ZBTB21, CDKN1C, DMWD, FADS1, NEXMIF, CPEB2, LZTS3, CTSL, OLFML2B, ZFYVE26, FMO5, CCDC9, HAUS7, PDGFRL, OSER1, RANBP3, CSTF1, FAM110B, NAP1L4, ZNF496, KLHDC7B, NKD1, PSMC3IP, ZNF805, RPS6KA5, PRUNE1, RELL1, TTC13, IPO9, SIDT1, KAT7, TECPR1, CC2D1A, TFDP1, PTRH2
Column: 41392_2023_1511_MOESM2_ESM.xlsx-E6b_Regulatory_unit_top_genes-Unnamed_1688
Caption: to various clusters using well-established sets of marker genes (Fig. 3c and Supplementary Data **1**)  Supplementary Data 1

Genes (33): BARX2, CEACAM8, SERPINF2, KLHL27, ERF, FLT1, PLEKHO1, CLCN4, HSPA6, PPP1R16B, FAM120C, CXCL2, OMA1, ZNF736, FBXO31, FAM185A, SLC7A5, ZNF442, SLC25A45, ISG15, ZFR2, LPAR6, CX3CR1, STEAP3, FERMT1, ANXA3, GABRB2, APBB2, DCUN1D3, F13A1, FAM124B, EMSY, CD1D
Column: 41392_2023_1511_MOESM2_ESM.xlsx-E6b_Regulatory_unit_top_genes-Unnamed_1689
Caption: to various clusters using well-established sets of marker genes (Fig. 3c and Supplementary Data **1**)  Supplementary Data 1

Genes (39): ZCCHC8, MED14, ITGA2, ZNF623, CPA4, TBK1, SLC16A14, COMP, IKBKE, LAMB3, GUCA1B, SLC12A6, KCTD2, CDH17, RBBP8NL, GRM6, CXCL6, LGI4, EZH1, UTP15, TRIM59, PDCD1, THSD7A, FLNC, ZNF469, AGER, SH3GL3, ZBTB34, FAM177B, VLDLR, TNK1, EXOC2, HIRA, SYNC, TMPRSS5, ADRA2A, CUX2, EDEM3, SERPINB7
Column: 41392_2023_1511_MOESM2_ESM.xlsx-E6b_Regulatory_unit_top_genes-Unnamed_1690
Caption: to various clusters using well-established sets of marker genes (Fig. 3c and Supplementary Data **1**)  Supplementary Data 1

Genes (44): ZNF256, RNFT1, HSD17B2, FRS3, ACSM3, ECT2, KPNA2, NFKB2, AARS2, TTC7B, TBC1D19, RBMXL1, HYI, MT1G, ACKR1, DMWD, HAPLN3, CD38, ATF2, RELT, NFKB1, CEL, N4BP2L2, TNFAIP8, ATF5, ASPA, PLEK, NPTXR, CTDSPL2, TIGD4, TCTN3, CHLSN, CHEK2, SPMIP4, KIF14, SMC6, FCGR2B, TMEM52, CYRIA, RGS5, TTK, SLAMF7, BUB1, SELL
Column: 41392_2023_1511_MOESM2_ESM.xlsx-E6b_Regulatory_unit_top_genes-Unnamed_1691
Caption: to various clusters using well-established sets of marker genes (Fig. 3c and Supplementary Data **1**)  Supplementary Data 1

Genes (44): SAA2, RNASE4, CHI3L1, AIRIM, TNFAIP8, TMEM132A, TFPI2, GABARAP, BIRC3, LOXL1, ETV3, GOLGA6L4, LAMP3, TMEM178A, RAB33B, PITHD1, SLC25A20, MYL11, SPRYD4, RCVRN, TNIP2, TMEM39A, TMC8, EXOC6B, ZNF837, NCKIPSD, TRAF1, UGT1A6, PPIF, IMMP2L, NPAP1, CD83, TSC22D2, SIRT6, RECQL4, RFT1, PGAM5, SERPINB9, BCL11A, NR6A1, CCNA2, SLC25A1, GLIPR1, SNAP47
Column: 41392_2023_1511_MOESM2_ESM.xlsx-E6b_Regulatory_unit_top_genes-Unnamed_1692
Caption: to various clusters using well-established sets of marker genes (Fig. 3c and Supplementary Data **1**)  Supplementary Data 1

Genes (42): SEMA3E, NEB, FIBIN, TAMALIN, CRKL, IGFBP3, NOP2, B4GALT6, WDR36, PHETA1, ELL, EBLN2, TMEM238, CHRM3, URGCP, VPS52, CWF19L1, YAF2, ZNF689, OLFML3, CCDC80, TPPP, TSPAN33, MYRF, TRPM6, AMN1, SLC52A3, SIRT3, PRSS22, EEF1AKMT3, CPA4, EVC2, MTMR3, MALT1, TP53BP2, DVL2, LYRM9, DHX58, KTI12, CLDN11, SLC1A1, DHX34
Column: 41392_2023_1511_MOESM2_ESM.xlsx-E6b_Regulatory_unit_top_genes-Unnamed_1693
Caption: to various clusters using well-established sets of marker genes (Fig. 3c and Supplementary Data **1**)  Supplementary Data 1

Genes (40): ANGPTL1, POLR1B, RIC1, SPMIP8, PTPRE, S1PR2, CNTD1, AGAP6, RMC1, TINF2, CACNB1, KIF3A, TMEM218, FAM184B, STMN3, ITSN1, WHRN, BAG2, IGLL1, CAP2, SERPINA6, CDR2L, ZNF45, PGAM2, TNFRSF11B, PPP4R4, ZNF280B, DHFR2, NEU4, TOP1MT, SFMBT2, ZNF17, HSPA12A, LRP12, RASA3, NXNL2, XCL1, ANKZF1, NUP133, IGF2R
Column: 41392_2023_1511_MOESM2_ESM.xlsx-E6b_Regulatory_unit_top_genes-Unnamed_1694
Caption: to various clusters using well-established sets of marker genes (Fig. 3c and Supplementary Data **1**)  Supplementary Data 1

Genes (33): OLFML3, RAD9A, TEC, TRIM66, ALKBH3, SLC2A4RG, ZNF565, CHURC1, SLC28A3, RANBP10, GRK2, NEURL2, PLEKHH1, DAND5, SLC46A1, LRRN1, SLC22A5, SAMTOR, DMRTC2, INTS9, ARID4B, USB1, FAM53C, MED26, C17orf58, GBF1, SUSD3, PPWD1, RNF214, OSBPL5, DCAF4, GRAMD1B, ARMC8
Column: 41392_2023_1511_MOESM2_ESM.xlsx-E6b_Regulatory_unit_top_genes-Unnamed_1695
Caption: to various clusters using well-established sets of marker genes (Fig. 3c and Supplementary Data **1**)  Supplementary Data 1

Genes (48): IFIT3, TAF13, BTN3A2, TGM2, ZNF776, NOP9, SP110, WNT5A, MACC1, DTX3L, CCDC136, CTSD, STAT1, COL5A2, SCARB2, EIF4ENIF1, NAMPT, XAF1, APOL6, AP3S2, PARP14, FGD2, GGA2, BACH1, WARS1, APOL1, OAS2, PARP9, TMEM86A, MYD88, C6orf62, HERC6, REM1, SLC7A11, CTNNB1, APOBEC3C, IFI44, ZCCHC2, TSC1, OAS3, VCPIP1, ADAM17, TRIM27, GIT2, TRIM22, STAT2, SKIL, DDX60
Column: 41392_2023_1511_MOESM2_ESM.xlsx-E6b_Regulatory_unit_top_genes-Unnamed_1696
Caption: to various clusters using well-established sets of marker genes (Fig. 3c and Supplementary Data **1**)  Supplementary Data 1

Genes (45): CXCR3, NCEH1, EMP3, ZBED8L, KLHDC1, CLEC12A, CYP1B1, PGM2, TOR1A, CCR6, MAFB, ACTR3, CEPT1, APH1B, STK17A, CHMP2B, UBE2D1, RCOR1, CTSL, TXN, BNIP2, CRELD1, ELF1, NR3C1, PPID, PNPLA8, FOXF1, ZZZ3, SBDS, ZSCAN25, PDCD6IP, TRAF6, CEACAM3, ZNF865, AKR7A3, LEF1, H3-5, ZNF510, FSD1, BCL11B, SPRED1, STX7, ZCCHC14, PTPRC, CELF5
Column: 41392_2023_1511_MOESM2_ESM.xlsx-E6b_Regulatory_unit_top_genes-Unnamed_1697
Caption: to various clusters using well-established sets of marker genes (Fig. 3c and Supplementary Data **1**)  Supplementary Data 1

Genes (36): EFCAB11, ABCC10, PIGK, GPRASP3, SLC2A9, OTUD3, H2AC8, SDHAF1, ZNF367, BYSL, TNNT3, EPB41L2, SARS2, KNTC1, ST6GAL2, ZNF462, ISYNA1, GMNN, CLEC4G, KCNV1, KEL, PXMP4, RNF180, LMNTD1, PRSS1, RANBP6, MTX3, HLTF, WNT2, RRAGB, ABAT, PID1, MARVELD1, SPOUT1, ZNF568, CLK4
Column: 41392_2023_1511_MOESM2_ESM.xlsx-E6b_Regulatory_unit_top_genes-Unnamed_1698
Caption: to various clusters using well-established sets of marker genes (Fig. 3c and Supplementary Data **1**)  Supplementary Data 1

Genes (40): SFXN1, TDRD12, MED26, PITPNC1, ASCL2, TRIM62, AP4E1, ZNF853, DEFB1, MST1, DCLRE1A, MATN4, BCL9, SEMA4D, CLCF1, DLGAP3, LURAP1, ZCCHC24, THEM6, FGF13, ZNF318, SH3GL3, RUFY2, PRDM8, ZBTB42, FBXO10, ENTR1, PTDSS2, SLC25A17, PRR22, MON2, NATD1, UTP20, EVI5L, REM2, GANC, ZNF583, SLC36A1, MLH3, CRLS1
Column: 41392_2023_1511_MOESM2_ESM.xlsx-E6b_Regulatory_unit_top_genes-Unnamed_1699
Caption: to various clusters using well-established sets of marker genes (Fig. 3c and Supplementary Data **1**)  Supplementary Data 1

Genes (37): PPP5C, USP20, STKLD1, PTPRO, NDRG3, DNAJC18, RNF32, FBXW11, CRISPLD2, SLC2A8, C1QTNF7, ZNF692, TBC1D24, ADAMTSL5, PLAA, SOCS5, GLI3, FGD3, RWDD2B, GIPC2, WRNIP1, CTBP1, ASB6, EXOC3L1, KIAA1328, TBC1D22B, EXOC3L2, ANKEF1, RAB11FIP2, MIGA2, RABL3, SCGN, CAMTA2, CCSAP, ZNF304, RAG1, IPPK
Column: 41392_2023_1511_MOESM2_ESM.xlsx-E6b_Regulatory_unit_top_genes-Unnamed_1700
Caption: to various clusters using well-established sets of marker genes (Fig. 3c and Supplementary Data **1**)  Supplementary Data 1

Genes (45): ZNF417, STK36, CFAP47, UNC5C, ANKRD52, TMEM86A, METAP1D, ZDHHC16, EOLA2, PPP1R36, DESI1, SLC2A8, USP10, GPR34, KLHL29, ASMTL, ZNF132, PF4V1, TBC1D2, CARD6, VCF1, SUPT3H, SLC9A6, CDKN1A, MDP1, FAM174B, ABAT, DNAL4, INSIG2, TNNC2, KATNAL1, SLC18B1, TBX6, CRELD1, MITF, SLC35D4, ZNF658, CCK, TRHDE, ZNF709, PFAS, ABCB7, STAT4, ZNF653, DTNA
Column: 41392_2023_1511_MOESM2_ESM.xlsx-E6b_Regulatory_unit_top_genes-Unnamed_1701
Caption: to various clusters using well-established sets of marker genes (Fig. 3c and Supplementary Data **1**)  Supplementary Data 1

Genes (32): YES1, GPALPP1, FOXI2, FADS2, SFXN5, PLA2G1B, PLA2G7, CNR2, WDR43, KLF10, ART3, KIF11, TCF19, SPATA45, TPRG1, PIAS2, SHISAL2A, PBLD, DNM1, KLF12, TCF24, MTFP1, ERCC6, MELTF, DDO, CCDC142, RFESD, ZNF81, SCN4A, ABCD1, ARHGAP33, SPATA32
Column: 41392_2023_1511_MOESM2_ESM.xlsx-E6b_Regulatory_unit_top_genes-Unnamed_1702
Caption: to various clusters using well-established sets of marker genes (Fig. 3c and Supplementary Data **1**)  Supplementary Data 1

Genes (37): MAPK7, FFAR2, RNASEL, ADAM12, CACNA2D4, PPM1N, RPF2, SLC19A3, RIC1, HSPB2, IKZF1, APOC4, ORM1, MAP4K1, SLC35A5, RGCC, GOLIM4, PKD2, APOD, TTC7A, TESPA1, SARNP, KCNA2, LETMD1, SCT, HSPA12B, LRCH1, AR, WNK4, TMEM52B, IRF4, TMEM267, PEBP4, HPSE, CEP128, GZMB, ZNF382
Column: 41392_2023_1511_MOESM2_ESM.xlsx-E6b_Regulatory_unit_top_genes-Unnamed_1703
Caption: to various clusters using well-established sets of marker genes (Fig. 3c and Supplementary Data **1**)  Supplementary Data 1

Genes (45): ABCA13, TNNI3, CAPS2, RADX, C8orf34, PLN, RBM24, ASB14, TMEM232, DNAI3, CFAP47, EFCAB12, NME9, SYNE1, GATA2, CFAP54, DNAH6, CX3CR1, DTHD1, KCNN3, SAA1, ACKR4, C1QTNF4, DNAI2, ARMC3, PF4V1, BICC1, HHLA2, MPDZ, RFX3, DYNLT5, SAXO4, PRIMPOL, CEP126, H2BC26, CFAP70, PROS1, CACNG6, MYEF2, ADAM12, CFAP144, CACNA2D3, SHANK2, C21orf58, DLEC1
Column: 41392_2023_1511_MOESM2_ESM.xlsx-E6b_Regulatory_unit_top_genes-Unnamed_1704
Caption: to various clusters using well-established sets of marker genes (Fig. 3c and Supplementary Data **1**)  Supplementary Data 1

Genes (41): GJB5, CAPN9, IGFBP2, ZNF613, ALDOC, HHIP, SPOCK1, SLC35G2, CDK14, AGMAT, ACE, MUTYH, WDR37, SLC25A32, NCOA7, DXO, CLCF1, KLK1, TESPA1, CDKN2A, GRB14, NXPE2, NCBP3, APBB1, ANKAR, IL20RB, PNMA8A, GNG2, KRT1, TRH, ANKDD1B, MUC7, PIGV, PAX6, ACBD4, FOXO1, CYB5R1, TLR6, CD59, TJAP1, FBXL2
Column: 41392_2023_1511_MOESM2_ESM.xlsx-E6b_Regulatory_unit_top_genes-Unnamed_1705
Caption: to various clusters using well-established sets of marker genes (Fig. 3c and Supplementary Data **1**)  Supplementary Data 1

Genes (37): LILRA6, IFIT2, SBSPON, ANKDD1B, RECQL4, ANO7, BLZF1, TCF21, IFIT1, BNC2, GSN, CCL3L1, PSIP1, ACTG2, MYL9, HSPB3, NELL2, PPP1R2, MYLK, FDCSP, HERC5, CKMT2, CLEC12A, ARL9, KLRC1, CWH43, TMEM131L, ZNF587, SERPINB7, SMOC2, GDF10, SIT1, KRT81, IRAG1, PDLIM3, SOD3, NT5C3A
Column: 41392_2023_1511_MOESM2_ESM.xlsx-E6b_Regulatory_unit_top_genes-Unnamed_1706
Caption: to various clusters using well-established sets of marker genes (Fig. 3c and Supplementary Data **1**)  Supplementary Data 1

Genes (41): KLF12, LRRC14, ASXL2, MPV17L2, BRICD5, MROH8, DRAM1, FANCC, POMT2, UFSP2, DNAJB9, VPS11, IL26, ATP7A, FERRY3, GNLY, E2F2, DLG2, STK38L, SMPD3, CTSW, PCF11, BCL2L15, QNG1, GPRIN2, TRMT11, ZNF839, NCOA5, BMPR1A, TRIM73, LRIF1, PRPF3, PUS7L, NUP155, RNF128, RMC1, EXOC3L4, FICD, GK, ADGRG7, ATP6V1B1
Column: 41392_2023_1511_MOESM2_ESM.xlsx-E6b_Regulatory_unit_top_genes-Unnamed_1707
Caption: to various clusters using well-established sets of marker genes (Fig. 3c and Supplementary Data **1**)  Supplementary Data 1

Genes (40): ZNF446, RIC8B, ZBTB37, EOLA1, ZNF333, ZNF358, EXD3, FEM1A, ELANE, RFTN1, TMEM210, MAX, TMEM160, DAPK2, SULT1A3, BDKRB1, PIGM, IL15RA, ALDH3B2, ZHX3, AP1AR, CTPS2, ECD, MED17, SOCS4, RAB23, MBTD1, ASIC1, DROSHA, PRKRIP1, PPIE, RAB42, NKIRAS2, COG8, GAS2L3, GXYLT2, MESP2, PPFIA3, IFIT5, ACY3
Column: 41392_2023_1511_MOESM2_ESM.xlsx-E6b_Regulatory_unit_top_genes-Unnamed_1708
Caption: to various clusters using well-established sets of marker genes (Fig. 3c and Supplementary Data **1**)  Supplementary Data 1

Genes (35): TAF2, BCDIN3D, KRABD4, ARHGEF17, CWH43, SLC6A9, GZF1, MBD5, ASB4, TSNARE1, ZNF528, RUFY4, PUS1, CRHBP, KCTD2, EFNB2, SP2, STK11IP, RAPSN, HMBOX1, P4HA3, SLC46A1, CDH3, RANBP17, CXCL12, NOP9, DMGDH, MTX3, KAT2B, CDK3, FAM50B, ZFYVE27, AFG2B, SLAIN1, PTP4A3
Column: 41392_2023_1511_MOESM2_ESM.xlsx-E6b_Regulatory_unit_top_genes-Unnamed_1709
Caption: to various clusters using well-established sets of marker genes (Fig. 3c and Supplementary Data **1**)  Supplementary Data 1

Genes (34): UBE2O, INPP5B, FRAT2, NPIPA1, MDC1, CCK, SLC35A5, ABCC8, MS4A14, DRG2, MAMDC2, AQR, SLC26A6, ZNF717, ARG2, MYPOP, EPHB3, HS1BP3, LY6K, ALDOB, TLK2, DHX37, PRSS22, ZFP3, TACR2, HACD1, SULT1A2, LSM14B, KCNK3, ZNF665, ZNF419, GALNTL6, TMEM225B, KCTD13
Column: 41392_2023_1511_MOESM2_ESM.xlsx-E6b_Regulatory_unit_top_genes-Unnamed_1710
Caption: to various clusters using well-established sets of marker genes (Fig. 3c and Supplementary Data **1**)  Supplementary Data 1

Genes (34): ZNF136, LRP8, CATSPERD, SSBP4, KPNA5, PACRG, C10orf95, DYNLT4, RGS22, ABI3BP, ETFBKMT, BTBD9, TTC21B, GPC3, ZNF432, BTNL9, MS4A8, ACKR4, CD200R1L, ARX, SPMIP6, PTOV1, LMO2, PROS1, P2RY13, KCNJ16, BANP, TGM3, VEPH1, RAB6B, SLIT2, ICA1L, CFAP141, GPR162
Column: 41392_2023_1511_MOESM2_ESM.xlsx-E6b_Regulatory_unit_top_genes-Unnamed_1711
Caption: to various clusters using well-established sets of marker genes (Fig. 3c and Supplementary Data **1**)  Supplementary Data 1

Genes (42): ZNF34, DMAC2, SAP130, LBP, NPAS3, MROH9, ULK3, ELN, ANAPC4, CXXC4, GLB1L2, FLNC, CCN2, EFCAB7, C11orf52, GSTA3, ZNF606, ENDOD1, MYH10, ZNF234, STAT5B, RPTN, TRMT9B, FAM181A, ACSL6, ENPP5, GZMH, PNOC, ZNF709, FIBIN, TEX2, MMP13, ABCD2, CFAP47, ZNF805, TAF1, PTGIS, MBTD1, HR, TSPAN11, FBXO6, FLNA
Column: 41392_2023_1511_MOESM2_ESM.xlsx-E6b_Regulatory_unit_top_genes-Unnamed_1712
Caption: to various clusters using well-established sets of marker genes (Fig. 3c and Supplementary Data **1**)  Supplementary Data 1

Genes (39): PAOX, TADA2A, ZNF814, LMO3, C6orf141, RRP1B, SLITRK6, CISH, POMGNT1, ADAMTS17, EIF5A2, SLC25A24, RNASEH2B, SPTLC1, ZC3H7B, LARS2, SEPSECS, LTB, PLAT, TREM2, NAA30, ADAP2, SLC25A51, ACSL6, ACOX2, TNFAIP6, NGRN, CLCA2, SAAL1, ARX, ZNF860, FLRT3, C9orf85, ODF2L, WAS, PINX1, JAM3, TFAP4, GHR
Column: 41392_2023_1511_MOESM2_ESM.xlsx-E6b_Regulatory_unit_top_genes-Unnamed_1713
Caption: to various clusters using well-established sets of marker genes (Fig. 3c and Supplementary Data **1**)  Supplementary Data 1

Genes (33): LTBP3, PLAGL1, CYTH3, SLC25A51, VWDE, HABP4, TMEM102, GLYATL2, GOLGA8B, RIMKLA, SCRN2, MXI1, ZNF570, HPR, ANKRD29, DNAJC11, GSN, CCR5, MATN2, SDK2, SUCLG2, KCNA5, SLC39A4, RWDD2A, GRAMD4, PABIR3, GLYATL1, NXF3, WSCD2, AADAC, ASNS, CLU, MAP2K5
Column: 41392_2023_1511_MOESM2_ESM.xlsx-E6b_Regulatory_unit_top_genes-Unnamed_1714
Caption: to various clusters using well-established sets of marker genes (Fig. 3c and Supplementary Data **1**)  Supplementary Data 1

Genes (43): H4C13, WARS2, KRT4, CCL4, RHBDD1, ZNF526, ADAMTS1, CRABP2, EPHX4, GPR183, CCNH, ANKRD53, PJVK, SYCP2, C22orf23, PSTPIP1, RELT, FMNL1, PTPRC, OSR2, ZW10, DES, RASSF5, KIAA0825, ITM2B, EPOR, GPR34, SCNN1B, TSPAN2, CDC20B, ZNF432, IL23R, FMNL3, ABI3BP, INSIG1, CCNA1, PRKCQ, RGCC, CEACAM4, IL19, CLEC10A, TAMM41, GPN3
Column: 41392_2023_1511_MOESM2_ESM.xlsx-E6b_Regulatory_unit_top_genes-Unnamed_1715
Caption: to various clusters using well-established sets of marker genes (Fig. 3c and Supplementary Data **1**)  Supplementary Data 1

Genes (38): WWC3, TYW3, TNKS, WBP4, CBX3, BORA, GABPB2, LRRC37A3, TRAPPC10, SETBP1, ZBTB18, PRKCI, RAD18, ZMYM6, RUSC2, STT3A, FAM220A, CRISPLD2, YIPF5, EIF4ENIF1, JAK2, POFUT2, ENTPD3, TTLL3, GTPBP10, MIA2, CRKL, ZNF507, KPNA5, YTHDF1, MRM2, HMBOX1, YRDC, NFKBIB, PCF11, KDM4D, SLC15A4, PURA
Column: 41392_2023_1511_MOESM2_ESM.xlsx-E6b_Regulatory_unit_top_genes-Unnamed_1716
Caption: to various clusters using well-established sets of marker genes (Fig. 3c and Supplementary Data **1**)  Supplementary Data 1

Genes (43): FCGR2B, CACNA2D4, PVALB, CCR2, ASB2, POU3F3, SLC29A4, ZFYVE26, NTS, DHRS12, PPM1M, ERMARD, TMPRSS11B, F13A1, SENP8, RUBCNL, EIF1AY, NPR1, ZNF143, CEBPA, PINX1, BBS9, RMND1, SCML4, ITGA4, RNF175, ZNF479, C6orf52, DUSP14, ZFP82, LTB, DHX34, ZNF841, LIM2, CASP5, PARN, CSF1R, EEA1, SLC16A11, GPR65, ACTL10, SOX17, ESPL1
Column: 41392_2023_1511_MOESM2_ESM.xlsx-E6b_Regulatory_unit_top_genes-Unnamed_1717
Caption: to various clusters using well-established sets of marker genes (Fig. 3c and Supplementary Data **1**)  Supplementary Data 1

Paper: PMC10256976 (part 32 of 42)
